Paper: PMC12009266
Gene lists read by software from the paper's tables and supplementary files (Rummagene). Names were converted to human gene symbols, whatever the organism studied; row order is not kept.

Column: 12672_2025_2307_MOESM2_ESM.xlsx-Table_S2_MR_results-exposure
Genes (91): BSG, NAALADL1, ODC1, C1QL2, CCL3L1, IFNA16, TYRO3, LYPD1, OPTC, LRRK2, RLN2, CTSC, CNTNAP2, ESRP1, CDH11, IL37, CD8B, CLEC10A, SCARA3, PKDCC, LRFN5, DKKL1, RGS3, ACVR2A, BIRC5, INHBA, ANKRD27, MGAT4A, ARHGAP36, RXFP1, CSF3R, GRB14, BTG2, TMCC3, DYRK3, UBXN4, EVL, METTL1, TFF3, HNF4A, MAP2K3, THTPA, RNASE10, MASP1, KCTD5, HDAC8, IL22RA1, ZAP70, COX4I2, JUN, PTX3, POMK, MTMR1, PCDHB2, CP, DUSP26, GPC3, SIGLEC6, GRID1, CD9, BCAR3, ACADS, CLEC4A, CSGALNACT2, PHGDH, TGFB1, LCN10, STAT5B, C5orf63, FGB, IHH, ITM2C, MAD2L1, RGS19, SNRPF, TNR, GULP1, ST8SIA6, RND1, WNT10A, RELB, TRAPPC3, UBE2G2, RFNG, EXTL2, NAE1, IL13, PPIB, SATB2, ARF5, NFATC1
